Paper: PMC8995567
Gene lists read by software from the paper's tables and supplementary files (Rummagene). Names were converted to human gene symbols, whatever the organism studied; row order is not kept.

Column: Table_2.xlsx-Sheet1-id
Caption: in these patterns are unknown. Hence, we identified DEGs in different hypoxia patterns ( **Supplementary File 2**)  DEGs in different hypoxia patterns  Click here for additional data file
Genes (764): LIX1 SCGB2A1 SFRP2 SDC2 FKBP7 MARCKS BMP1 NCOR2 IGF1 CPT1C TEKT2 COX7A1 FLI1 C1QA AMIGO2 MFAP2 MOXD1 TGFBI ESAM LMOD1 NID2 ENTPD7 RIBC1 ENTREP2 SYDE1 COL12A1 PLCG1 OLFML3 CNN2 TMEM176B PLXDC1 C1S PLS3 GBGT1 TRIB2 AGR3 ZFP36 SEC24D SRPX PHLDB1 SAMD4A LTBP2 EVI2B RORC DPYSL3 SH3PXD2A PCDH12 SEPTIN8 GJB1 SLAMF8 GYPC GGT5 ADAMTS2 RAMP2 EHD2 APCDD1 EPDR1 PLXNA2 UAP1L1 TGFB1I1 TTYH3 MAP1A CLIC3 PALM ITGA11 CLEC3B CACNA1H FAM3B CFAP144 CSPG4 DUSP1 CILP2 OSR2 HBB FOXJ1 CYBB MFAP4 MMP9 AHNAK2 MARVELD1 CMTM3 MYH11 F3 KDELR3 FBN1 RGS2 HSPA2 CXCL12 MMP11 EVI2A PLK2 TMEM45B CCL21 ID3 CDH11 MS4A7 FBLN5 TRIL HOXA5 CLGN C1QTNF3 TSPAN7 ANTXR1 FOSB GLI3 GPR34 C1QC FZD8 HOXD1 FILIP1L THY1 COLEC11 SYCE3 FSTL1 COL6A1 ITM2A LOXL4 SKI KCTD17 THBS2 MMP19 CYP1B1 SLC2A3 S100A3 WIPF1 CXCL14 C14orf132 SLIT2 MDFI PRICKLE2 CSF1R LCN2 MMP1 KLF10 BBOX1 TCF7L1 ABR ANGPTL2 CHSY1 TMEM45A MYLK ENG ELL2 SPON2 DSE KRT16 ACTG2 FHL3 TRAM2 PTPN13 LRRN1 LTBP1 IFFO1 SMPD1 GJB2 COL11A1 MRGPRF PKD2 ISM1 GXYLT2 BGN PLAU C1R EGFL6 OLFML2A FNDC4 CPE L1CAM GAS1 TMEM204 SH3PXD2B LOX TPBG BDKRB2 KRT17 ADAM33 EMP3 HEPH SLC12A4 FCGR2A SFXN3 SNAI2 EGR1 HOXA3 EMILIN1 EPHB3 PPM1F TAMALIN PAMR1 TPM2 GPX8 PRKD1 GAS7 PDZK1IP1 DNAI7 TSKU IGFBP4 STX2 COLEC12 RCAN2 ITGB5 NOX4 HSPG2 RHOBTB1 NES IGSF21 FSTL3 RGS16 ERRFI1 ELN CREB3L1 CCDC80 PGF CLU FSCN1 PLAAT2 GPC1 CCL20 PDLIM3 VASH1 RUNX1 MEF2C ROR2 ACSL1 TMEM176A JAM2 GOLIM4 SULF1 DCHS1 SHC2 TP53INP2 CCN5 PLVAP SPARCL1 FLNA COPZ2 MXRA5 CRISPLD1 AFAP1L2 GALNT10 PPP1R13L SLC44A4 POSTN COL4A2 GFPT2 FAM20A HOXB8 FN1 TGM2 CCN4 COL6A3 TSPAN18 CDK14 GRK5 CD302 SCD DERL3 EGFL7 FAT1 VDR FKBP14 GJA1 FOLR2 IFFO2 CIMIP2B CTIF CAPN9 LZTS1 EIF5A2 GPR183 MS4A6A PDGFB PLXND1 TIMP2 GLIPR1 LAPTM5 SERPINH1 GIMAP6 ISLR CD93 SLC38A5 F2R STAB1 CCND2 PLAUR TNFAIP6 HOXB5 GLI2 VCAN CNN1 NR4A1 PIEZO1 TMC5 HOXA4 CAV1 NEXN LIX1L FIBIN NID1 MRAS LYZ KIFC3 ENPP1 EFS TMPRSS3 MEOX1 CD163 LGALS1 PECAM1 POGLUT2 LDLRAD1 SLC12A8 CAMK2N1 SLC5A1 CCN1 LRRC17 RARRES2 SORBS3 CCL18 AQP1 SAMD11 GAL3ST4 PRELP DYSF FPR3 SCGB1D1 COL1A1 LY96 TIMP3 RAI14 COL7A1 C3AR1 ADAMTS9 FAM20C ACTN1 EFEMP1 NRP1 PLOD2 FHOD3 DDR2 ITGA5 MMP2 RAB15 RUSC2 CYP4B1 VSIG4 CFD CHN1 THBD TMEM47 HOPX TCF4 TAFA5 NR2F1 MS4A4A ATP8B2 TSHZ3 SIRPA NKD2 FXYD3 SNPH CFB FOXA2 AEBP1 LOXL1 NBL1 COL14A1 GALNT1 CYTH3 GPR4 VWF PIM1 LUM CKAP4 COL8A2 MYL9 SLC43A1 CBX6 CFH RSPH1 MLLT11 TIE1 CLEC2B NT5E HOXB9 CPZ FAP RCAN1 ROBO4 SH2D3C PHLDA1 CPXM1 CD14 PRSS23 ACVRL1 MICAL2 ARHGAP23 CERCAM GPNMB TLE4 DAAM2 CD53 PROCR PCSK5 HTR3A ECSCR WNT4 SCARF2 HPN MPEG1 FAM78A SPMIP6 LRP1 RBP4 F13A1 LPL ZCCHC24 ZHX3 ANTXR2 GDPD5 APBB2 DMPK TRPV2 GASK1B FOLR1 TMEM158 UNC5B NACAD EVC RGS5 EGR2 PRICKLE1 CD84 CSDC2 GSTA1 CAPSL SPAG8 CLDN5 PDLIM7 ITGA1 ZNF521 ADAMTS5 SEPTIN11 WNT11 MRC2 IRX5 ENHO ADAMTS7 AKAP12 LAMA4 THBS1 KRTCAP3 FGF9 KRT6A CMKLR1 CD99 NXNL2 CNRIP1 SMTN PALLD PDGFRL MYH10 ADAMTS14 VCAM1 S100A1 VIM LIMA1 CST7 CYTH4 SEMA3C TAGLN OLFML1 FZD2 RASSF2 LOXL2 DIP2C DPYSL2 PTGIS TNFSF4 HEG1 PAPSS2 PARVA HOMER3 SFRP1 LILRB2 HLX SST FCGR3A AKAP19 SULF2 IGFBP7 MFAP5 OLFM2 COL8A1 LXN PLEKHG2 SPARC COL1A2 PSD3 NNMT DAB2 WFDC2 CDKN1A FST PMP22 COL6A2 EDNRA AOC3 MMP23B LPAR3 MARCO PTGER2 MYADM COL4A1 SNCG CRISPLD2 LIF OVGP1 CALD1 KLF2 CELF2 ECM1 VEGFC PPP1R3C RASL12 PCOLCE SIPA1L2 ROPN1L LIPE PBX3 CSGALNACT2 ADRA1B TSPAN8 ADAMTSL2 ETS1 MAPK11 ADRA2A SSC5D SCGB1D2 PLOD1 CHST3 PLXNA1 COL5A2 BMERB1 TGFBR2 SHANK3 HSPB8 GLOD5 APOE DES C1QTNF6 PAM TBC1D2B KANK2 BMP4 CTSK MAP4K4 OSBPL5 SLC24A3 SLCO2B1 NOTCH1 HEYL NLGN2 IGF2 HTRA1 HSPA12B ACTA2 TMEM100 PDGFA CHPF CLIP2 NRP2 SPHK1 DCBLD1 SPDEF EPHB2 TWIST2 KCNJ8 FKBP10 DYDC2 CPVL COMP TNFRSF8 ANPEP SNAI1 PPP1R18 FBLN1 DDIT4L PPP1R1B PDGFRB SLIT3 CD248 CDH5 KCNE4 CCN2 IGLL5 GPC6 FZD1 BHLHE40 C1QB MAPRE2 DEFB1 SPSB1 ENC1 CALB2 ZMYND12 CTHRC1 BAMBI PTGIR ZFPM2 FLNC SALL4 BNC2 LRRC32 BCAR1 GEM COL5A1 AMOTL1 MICAL1 BASP1 CILP CHST15 LUZP1 NUAK1 SERPINF1 STK10 TUBB6 DZIP1 EMP1 PDGFD MAFB ITGB1 TUBB4A MAF TMEM130 C11orf96 ID1 RAB11FIP5 CCNO COL15A1 PLAAT4 UBXN10 C1QTNF1 RBPMS2 CXCL17 ZMAT3 S100A10 GNG11 TPM1 SEC23A GPC3 MDFIC SRPX2 COL10A1 TUBB2A TSPAN5 LAMB1 WIPI1 HTRA3 CIMIP1 NAV1 SPRY4 LATS2 RASD1 CCND1 DKK3 SORBS1 FBXL7 MYB ANXA6 MCAM NPNT RAMP3 GADD45B MGP UGT8 HMOX1 CPXM2 PTGDS FGF18 DCN AFAP1 OLFML2B FOS SH3D19 ITGB2 RCN3 CNTNAP1 FBLN2 FBLIM1 PDPN NLRP3 JAM3 DAPL1 CYP4X1 MSRB3 PRDM1 EFHD1 FZD7 PLAT MXRA8 NEDD9 IGFBP6 B3GNT9 STARD8 TGFB1 NDN EFEMP2 GLT8D2 AXL FMOD DACT2 RNF183 COL5A3 RECK IL4R CXCL9 SMOC2 SFRP4 DNM1 IGFBP5 RAB31 MMP14 SELENBP1 GMPR SDC1 LAIR1 CHST11 PMEPA1 SLC22A17 CD37 ZNF469 TRPC1 SERPINE1 CLMP RHOBTB3 ELK3 RTP4 PODNL1 FAM107A KLHDC8A FADS2 SGK1 PPIC IGLON5 CLEC11A TCEAL2 INHBA MYO1B HCK ZMYND10 SLCO2A1 PXDN WNT7A KANK4 FPR1 COL3A1 S1PR1 SIGLEC1 MAN1A1 COL16A1 FNDC1 IRAG1 CLDN6

Column: Table_1.xlsx-Sheet1-id
Caption: identified in the normoxia- and hypoxia-cultured OC cell lines ( Figures 2A, B and **Supplementary File 1**)  DEGs in normoxia and hypoxia cultured cell lines  Click here for additional data file
Genes (486): NUP107 SCYL2 SSR3 TRDN LACTB2 NRN1 NDRG1 UTP15 RFC3 PTGS1 UBLCP1 PSMB3 TOP2A STXBP4 DDIT4 GINS1 GPAM IFNA1 FABP3 TXNDC9 DNAJC24 HSPA4 HELLS KCTD11 SKIC8 HEATR5A OTUD6A SNX33 TCHP KITLG GGH BRIP1 LBP DUSP14 ARMC1 ANGPTL4 CSAG1 C5orf22 MAPKAP1 LBH DNAJC3 TSLIG3A SLC25A32 KPNA3 CYB5B IFNW1 PFKFB4 ECT2 GON7 H3C2 RLN3 ELMO2 NCAPD3 CCP110 FAM43A DONSON VRK1 CLEC6A NDUFAF5 UTP20 CYRIB DHX35 DTD2 CRIPTO3 AKR1C3 TAF13 OR1A2 FAM111A SASS6 RMC1 SPC25 DCUN1D5 MELK KRTAP23-1 APOO MAPRE1 ASAH1 INSIG2 HK2 CLSPN IFIT3 FAM162A B4GALT1 NUSAP1 CIAO2A NDUFAB1 AP5M1 NME1 CCL2 EI24 EDN1 NDC80 LSM5 TUBA1C KLF7 LRP1 PIGK RWDD4 IDE EXOSC1 MUC1 IARS1 LSM1 RBBP4 BRCA1 NEDD1 PBK ADM PSMB6 PNMA2 CDKN3 DNAJC9 IDO1 KIF11 CHORDC1 ZWILCH UBE2D1 RPAP3 IL1R1 KRT33A CXCR4 ATF7IP2 SDAD1 AKR1C1 RPS13 AURKA PLOD2 KRTAP13-3 SPRTN STIP1 DDX52 GCNT3 XPO4 KIF20B PCDHB11 KRTAP5-3 TRAPPC4 AUNIP SUV39H2 PDK1 GOT2 GFM1 BNIP3L LLPH ZNF675 OR5M3 UGGT2 RPRD1A STAT1 ZNF410 SPINT3 HSPA1A TMEM38B DIAPH3 PRELID3B IFNA6 MNS1 ACP5 UNC13B SERF1A BLMH CCNE2 UBE2A BMAL2 RRM1 MT1B WDHD1 KLHL13 KIF21A SCML1 H2BC3 SLC51B NUDT5 EHF SMC6 TLR3 CCDC186 SLC25A51 STX3 METTL4 DDX21 ETFRF1 OR2L8 AIFM1 PRKDC POGLUT2 ZNF93 FIGN ALG11 NCBP1 PSAT1 FBXO22 HMBS PNPT1 QRSL1 MRPL42 SKA1 PSMC2 MRPS17 MRPS23 NUCB2 HIKESHI ALDOC RPSA2 COX16 ZNF649 ITGB4 PARPBP SAMHD1 SENP1 EIF4A1 CCNB2 ZNF431 ANG TMEM117 PRAMEF1 H2AC4 PSMG1 BLM ARHGAP11A LCN2 SSTR5 OR7A17 PRMT3 DPPA3 NAE1 STRBP EPAS1 FAHD2A CSE1L CYB5A WARS1 ACSL3 NUP93 SMCHD1 PSMD1 CTPS1 EXOSC8 KNL1 SRPRB PCDHB8 FANCI DSCC1 SLPI PSMA5 TUBA3C RALGAPA1 POLD3 WFDC3 SPA17 SPRR2D HPS5 BHLHE40 SERPINA3 SIRAL1 TAS2R50 AAGAB ATP5MG STK3 SLC2A3 CA12 PSMA4 CTSC SNAPC5 UFD1 LARP4 ASB11 NEIL1 KIF15 EIF3J FLRT3 HAT1 STC2 LRR1 HSPA5 RBBP8 VPS13A RTRAF ACTR6 RCN1 SLC25A33 DEPP1 OR1N1 RASSF2 NSF DHRS11 PIR PSME3 APOL1 NOC3L WFDC10B CMC2 CP GOT1 FKBP5 PFKFB3 MED4 TSEN15 LYPLA1 CHRNA5 BUB1B ZNF737 ZNF253 LOX GBP1 CEP83 CDK1 ASCL4 TMEM45A PLK2 EGLN3 PRDX3 CUL2 PUM3 MTBP C1orf116 PDGFB EIF2S1 HPRT1 GTF2F2 SSX5 SACK1A DDX10 H2AC1 MTPAP SIX3 UBQLN4 OPN4 KIF18A SOCS4 ZNF35 TXNIP ZWINT RDH11 CRY1 IDH3A VBP1 DIABLO PARP2 TRAPPC8 MAPDA ATAD2 ATAD5 SLC26A2 CA9 LCE1D NOL11 GPN3 CPSF2 PROSER1 MSANTD4 OR5B21 RFX5 OR52N4 FH CPNE8 RFC5 MOS TMEM97 UVRAG GJA1 DHX29 CCNQ DYNLL1 USP16 VEGFA NANS ZNF395 SLC2A1 ADAT1 ZNF417 RDH10 KIF23 MKI67 RIOK1 POLE2 ITFG1 MTOR ZNF613 RAD51C CENPI DNAJB11 CSH1 ITPR1 OR1Q1 KCNJ16 FAM111B SMC2 TMEM200A SRPRA PCLAF HILPDA RCBTB1 MCM8 POU5F1 CISD1 GSR MIS12 TSLIG3B MPHOSPH9 CDC27 OSTM1 DLGAP5 VSIG1 CCPG1 WDR76 PSMD11 ERCC8 AP3S2 VANGL1 COQ10B KRTAP1-5 PSMC5 GDF15 SERPINE1 SLC38A5 OR10V1 ZNF267 HSPH1 HPGDS TM7SF3 CMSS1 TMEM138 LPCAT3 COG6 FANCB SMC3 TPMT EXOC6 SMU1 KRTAP9-4 HIF1A RUMY4 FBXL22 SNX20 BTNL8 ANKRD37 PPP4R4 CNEP1R1 SAE1 COX11 CENPP MRPS10 MTERF3 ACACA H1-1 FUT5 CD274 ZNF121 ZFAND4 NDUFAF1 VLDLR IGFBP3 MRPL47 STC1 RORA PIGW KRTAP10-1 ENO2 SMR3A RPS15 C5orf34 DDIAS OR1B1 APIP RCN2 IFNA21 TASOR2 BNIP3 TAAR1 CDC6 RAD51AP1 KRTAP13-4 PSMA3 TAAR6 PRDM1 COL5A1 CDC45 ANXA7 ANO5 CSTF3 SKA3 SLC35B1 RECQL NTN4 STK38L

Column: Table_3.xlsx-Sheet1-id
Caption: univariate Cox regression analysis (TCGA-OV cohort) were included in the LASSO regression analysis ( **Supplementary File 3**)  The results of univariate Cox regression analysis in 770 reguators  Click here for additional data file
Genes (179): PPM1F DKK3 CHPF MFAP4 DYDC2 OSR2 LATS2 FOXA2 IGFBP4 FKBP10 SLIT3 C1QTNF1 FZD1 DES HOXB8 COL1A1 GPC6 RUSC2 CYTH3 CILP2 SSC5D SIPA1L2 BBOX1 PTGIS CFB EPHB2 APBB2 CAPN9 NCOR2 COMP FOLR1 FBLN5 RIBC1 OVGP1 LILRB2 HSPG2 CCDC80 CIMIP2B ADAMTSL2 PRICKLE2 CRISPLD2 PPP1R13L CILP PDGFRB CPZ COL3A1 TIMP3 AKAP12 PRKD1 PDGFD TMEM130 LRP1 SLCO2A1 MMP23B CXCL12 FBN1 LPAR3 SH3PXD2B FSTL3 CXCL9 PXDN DMPK FAP PMEPA1 MMP9 MXRA8 TGFBI COL8A1 CCND1 GMPR FBLIM1 TRIL CTHRC1 CCL18 LIX1 COL5A2 COL5A1 ISM1 TUBB2A FNDC4 IGF2 ELN LZTS1 FSTL1 FLNC COL8A2 SMOC2 SH3D19 SPDEF COL16A1 SFRP4 PLAAT4 COL14A1 NUAK1 MRC2 ZNF469 GLT8D2 MAP1A LOXL4 COL11A1 ELK3 PARVA C1QTNF3 SH3PXD2A CNRIP1 L1CAM CERCAM LUZP1 DCHS1 MARVELD1 AEBP1 GAS7 CPT1C HOXA5 SRPX TUBB4A EMILIN1 POGLUT2 HSPA12B LRRC17 ZHX3 ENHO AKAP19 HEYL ADRA2A SFRP2 NACAD FKBP7 GFPT2 RAI14 GPC1 GALNT10 TUBB6 ZCCHC24 GAS1 PLAAT2 MMP1 FOXJ1 IRAG1 FSCN1 PLXNA1 HTRA3 ANGPTL2 PAM SLAMF8 CCL20 DPYSL3 WIPI1 COL6A3 IGLL5 OLFML1 PODNL1 DDR2 RNF183 UNC5B PCSK5 PIEZO1 OSBPL5 AHNAK2 TEKT2 WNT11 EMP1 ITGB5 BMP1 DIP2C ARHGAP23 PALM EHD2 CXCL14 LMOD1 SFXN3 ZMAT3 CLIP2 PLCG1 CCN2 FBLN2 SYDE1 RAB11FIP5 IGLON5
